Paper: PMC9363836
Source: Rummagene, which extracts columns of genes from supplementary tables. Genes are given as human symbols even where the study used another organism, and not in the table's order.

Column: fonc-12-918419.nxml--Gene
Caption: Expression Software Tool (REST) (34). The forward and reverse primer sequences were reported in **Table 1**  Primer sequences used for real-time PCR GAPDHHPSEE-CADVIMα-SMATGF-βSDC1SOX2OCT4NANOGCD133
Genes (8): GAPDH, HPSE, NANOG, POU5F1, PROM1, SDC1, SOX2, VIM
